Source: Rummagene, which extracts columns of genes from supplementary tables. Genes are given as human symbols even where the study used another organism, and not in the table's order.

Genes (16): ATOX1, ATP7B, GRIN1, GRIN2A, GRIN2B, SLC40A1, TRPC1, TRPC3, TRPC5, TRPC6, TRPM2, TRPM4, TRPM7, TRPV1, TRPV2, TRPV4
Column: 10787_2023_Article_1176.nxml--Metal_ion_channels
Caption: channels. Various antagonists or agonists targeting different metal ion channels have been developed (Table **3**)  Potential mechanisms of metal ion channels in COVID-19-induced neurological symptoms and their agonists and antagonistsNa+/K+-ATPaseIP3RRyRsSERCANa+/Ca2+ exchangerATP7BATOX1GluN1GluN2AGluN2BTRPC1TRPC3TRPC5TRPC6TRPV1TRPV2TRPV4TRPM2TRPM4TRPM7DMT1FPNTfR

Paper: PMC9996599
